Gene lists read by software from the paper's tables and supplementary files (Rummagene). Names were converted to human gene symbols, whatever the organism studied; row order is not kept.

Genes (2158): AAGAB, AAR2, AARS1, AARS2, AARSD1, AATF, ABCD3, ABCE1, ABCF1, ABCF2, ABCF3, ABHD10, ABI1, ACAA2, ACACA, ACAD9, ACADM, ACADVL, ACAP2, ACAT1, ACAT2, ACBD3, ACIN1, ACLY, ACO1, ACO2, ACOT2, ACOT7, ACP1, ACR, ACSL3, ACTA2, ACTG1, ACTL6A, ACTN1, ACTN2, ACTN3, ACTN4, ACTR1A, ACTR1B, ACTR3, ADAR, ADH5, ADNP, ADRM1, ADSL, ADSS2, AFG2A, AFG3L2, AGFG1, AGK, AGO2, AGPAT1, AGPS, AHCY, AHNAK, AHNAK2, AHSA1, AIFM1, AIFM2, AIMP1, AIMP2, AJUBA, AK1, AKAP12, AKAP8, AKAP8L, ALCAM, ALDH16A1, ALDH18A1, ALDH1A1, ALDH1B1, ALDH2, ALDH3A2, ALDH7A1, ALDOA, ALDOC, ALYREF, AMBRA1, AMIGO2, ANAPC1, ANAPC7, ANK2, ANKFY1, ANKLE2, ANKRD11, ANKRD17, ANKRD28, ANLN, ANP32A, ANP32B, ANP32E, ANXA1, ANXA11, ANXA2, ANXA5, ANXA6, ANXA7, AP1B1, AP1G1, AP1M1, AP1M2, AP2A1, AP2A2, AP2B1, AP2M1, AP3M1, APEH, APEX1, API5, APMAP, APOBEC3A, APOBEC3B, AQR, ARAF, ARCN1, ARF3, ARF4, ARF5, ARF6, ARFGAP1, ARFGEF2, ARHGAP29, ARHGDIA, ARHGEF2, ARHGEF40, ARHGEF7, ARID1A, ARID1B, ARIH1, ARIH2, ARK2N, ARL1, ARMC5, ARMC6, ARMC8, ARPC2, ASCC3, ASH2L, ASNS, ASPH, ASXL2, ATAD1, ATAD2, ATAD3A, ATAD3B, ATG4C, ATG7, ATIC, ATL2, ATL3, ATP1A1, ATP1B1, ATP1B3, ATP2A1, ATP2A2, ATP5F1A, ATP5F1B, ATP5F1C, ATP5F1D, ATP6V1A, ATP6V1B2, ATP6V1C1, ATXN2L, BABAM2, BACH1, BAG2, BAG3, BAG5, BAG6, BAIAP2, BANP, BAZ1A, BAZ1B, BAZ2A, BCAT1, BCCIP, BCL9, BCLAF1, BCS1L, BEND3, BIRC6, BLVRA, BLVRB, BMI1, BOP1, BPTF, BRAT1, BRCA2, BRD8, BRMS1, BSG, BTAF1, BTF3, BUB1B, BUB3, BUD31, C1QBP, C4A, C5orf15, C6orf120, CACYBP, CAD, CALD1, CALR, CALU, CAMK2B, CAMK2D, CAMK2G, CAND1, CANX, CAP1, CAPG, CAPN1, CAPN2, CAPNS1, CAPRIN1, CAPZA1, CAPZA2, CAPZB, CARS1, CAST, CAT, CAV1, CAVIN1, CAVIN2, CBFB, CBR1, CBX1, CBX3, CBX5, CCAR1, CCAR2, CCDC47, CCDC9B, CCNH, CCT2, CCT3, CCT4, CCT5, CCT6A, CCT6B, CCT7, CCT8, CD276, CD2AP, CD2BP2, CD44, CD63, CDC123, CDC16, CDC23, CDC27, CDC37, CDC42, CDC42BPB, CDC42EP4, CDC45, CDC5L, CDC73, CDCA2, CDCA5, CDH2, CDK1, CDK11A, CDK2, CDK5RAP3, CDK6, CDK7, CDK9, CDSN, CEBPZ, CENPF, CEP295, CEP97, CFAP20, CFAP36, CFAP43, CFL1, CHAMP1, CHCHD3, CHD1L, CHD3, CHD4, CHD5, CHD8, CHERP, CHLSN, CHORDC1, CHTF18, CHTOP, CIAO1, CIP2A, CIRBP, CKAP4, CKAP5, CLASP1, CLIC1, CLIC4, CLINT1, CLIP1, CLK3, CLNS1A, CLPTM1L, CLPX, CLSPN, CLTC, CLU, CLUH, CMPK1, CNDP2, CNN2, CNN3, CNOT1, CNOT12, CNOT2, CNP, CNPY3, CNTNAP4, COASY, COIL, COL1A1, COL4A2, COLGALT1, COMT, COPA, COPB1, COPB2, COPE, COPG1, COPRS, COPS2, COPS5, COPS6, COQ8B, CORO1B, CORO1C, CORO7, CP, CPA4, CPNE1, CPNE3, CPOX, CPS1, CPSF1, CPSF2, CPSF4, CPSF6, CPSF7, CRBN, CREB1, CREBBP, CREG1, CRELD1, CRIP2, CRKL, CRMP1, CRNKL1, CRTAP, CRYAB, CRYBG3, CS, CSDE1, CSE1L, CSNK1A1L, CSNK1D, CSNK2A1, CSNK2A2, CSPG4, CSRP1, CSRP2, CSTF2, CSTF3, CT45A5, CTBP2, CTDP1, CTNNA1, CTNNAL1, CTNNB1, CTNND1, CTPS1, CTSB, CTTN, CTTNBP2NL, CUL2, CUL3, CUL4A, CUL4B, CUL7, CWC15, CWC22, CXXC1, CYB5B, CYB5R3, CYC1, CYFIP1, CYP51A1, DAP3, DARS1, DAZAP1, DBN1, DBNL, DBT, DCAF1, DCAF13, DCAF15, DCAF7, DCAKD, DCPS, DCTN1, DCTN2, DCTN4, DDB1, DDOST, DDX1, DDX17, DDX18, DDX19A, DDX20, DDX21, DDX23, DDX39A, DDX39B, DDX3X, DDX3Y, DDX42, DDX47, DDX5, DDX50, DDX56, DDX6, DEK, DES, DFFA, DHFR, DHRS2, DHX15, DHX16, DHX29, DHX30, DHX40, DHX9, DIAPH1, DICER1, DIDO1, DIS3, DLAT, DLD, DLG1, DLST, DMAP1, DNAAF5, DNAJA1, DNAJA2, DNAJA3, DNAJB1, DNAJB11, DNAJB2, DNAJB4, DNAJB6, DNAJB8, DNAJC10, DNAJC13, DNAJC16, DNAJC2, DNAJC7, DNAJC8, DNAJC9, DNM1, DNM1L, DNMBP, DNMT1, DNMT3A, DNPEP, DNTTIP1, DOCK7, DPF2, DPM1, DPY30, DPYSL2, DPYSL3, DRG1, DSCC1, DST, DSTN, DTX3L, DUS1L, DUSP11, DUSP12, DUT, DYNC1H1, DYNC1I2, DYNC1LI1, DYNC1LI2, ECD, ECH1, ECPAS, EDC3, EDC4, EDF1, EED, EEF1A1, EEF1A2, EEF1B2, EEF1D, EEF1G, EEF2, EFL1, EFTUD2, EHBP1L1, EHD1, EHD4, EIF1AX, EIF2A, EIF2AK2, EIF2B3, EIF2B4, EIF2B5, EIF2S1, EIF2S2, EIF2S3B, EIF3A, EIF3B, EIF3C, EIF3D, EIF3E, EIF3F, EIF3G, EIF3H, EIF3I, EIF3J, EIF3K, EIF3L, EIF3M, EIF4A1, EIF4A2, EIF4A3, EIF4B, EIF4E2, EIF4ENIF1, EIF4G1, EIF4G2, EIF4H, EIF5, EIF5A, EIF5A2, EIF5B, EIF6, ELAC2, ELAVL1, ELP3, ELP4, EMC1, EMD, EMSY, ENAH, ENO1, ENO2, ENO3, EP300, EP400, EPB41L2, EPB41L3, EPB41L4B, EPB41L5, EPHA2, EPHX1, EPM2AIP1, EPPK1, EPRS1, ERAL1, ERAP1, ERBIN, ERC1, ERC2, ERCC4, ERCC6L, ERLIN1, ERLIN2, ERO1A, ERO1B, ERP29, ERP44, ESD, ESYT1, ETF1, ETFA, ETHE1, ETS1, EVC2, EWSR1, EXOC4, EXOC5, EXOSC10, EXOSC8, EXT2, EYA3, EZHIP, EZR, FADS2, FAF1, FAF2, FAM120A, FANCD2, FANCI, FARSA, FASN, FASTKD2, FASTKD5, FBL, FBXL18, FBXO21, FBXO22, FBXO3, FBXO30, FBXO7, FDFT1, FDXR, FEN1, FERMT2, FH, FHL1, FHL2, FHL3, FIGNL1, FIP1L1, FIRRM, FKBP10, FKBP3, FKBP4, FKBP8, FLAD1, FLII, FLNA, FLNB, FLNC, FLOT1, FLRT1, FN1, FNBP4, FNDC3B, FOSL2, FOXK1, FOXP4, FRG1, FRMD6, FRYL, FSCN1, FTO, FUBP1, FUBP3, FUS, FXR1, G3BP1, G3BP2, G6PD, GABPA, GAK, GALNT2, GANAB, GAPDH, GAPVD1, GART, GATAD1, GATAD2A, GATAD2B, GBF1, GCN1, GDI1, GDI2, GEMIN4, GEMIN5, GET3, GET4, GFPT1, GGCT, GIGYF2, GIPC1, GIT2, GLRX3, GLS, GLUD1, GMEB2, GMPPA, GMPS, GNAI2, GNAI3, GNAS, GNB2, GNL3, GNL3L, GNS, GOLGA2, GOLGB1, GOLIM4, GOLPH3L, GOLT1B, GOT1, GOT2, GPATCH1, GPC1, GPD2, GPHN, GPI, GPKOW, GPN1, GPRASP1, GPRASP2, GPX8, GRHPR, GRIN1, GRN, GRSF1, GRWD1, GSDMD, GSK3B, GSPT1, GSR, GSTP1, GTF2H2C, GTF3C1, GTF3C2, GTF3C3, GTF3C4, GTF3C5, GXYLT1, H1-1, H1-10, H1-2, H2AC12, H2AX, H2AZ2, H2BC3, H2BC9, H3C15, H4C1, HACD3, HACL2, HADH, HADHA, HADHB, HARS1, HAT1, HAX1, HBS1L, HCFC1, HDAC1, HDAC2, HDGF, HDLBP, HEATR1, HEATR6, HERC2, HERC4, HEXIM1, HIRA, HK1, HK2, HKDC1, HLA-B, HLA-C, HLTF, HM13, HMGA1, HMGB1, HMGB3, HMGCS1, HMGXB3, HMOX2, HNRNPA0, HNRNPA1, HNRNPA1L2, HNRNPA2B1, HNRNPA3, HNRNPAB, HNRNPC, HNRNPCL2, HNRNPD, HNRNPDL, HNRNPF, HNRNPH1, HNRNPH2, HNRNPH3, HNRNPK, HNRNPL, HNRNPLL, HNRNPM, HNRNPR, HNRNPU, HNRNPUL1, HNRNPUL2, HP1BP3, HPRT1, HROB, HSD17B10, HSD17B11, HSD17B4, HSF1, HSP90AA1, HSP90AB1, HSP90B1, HSPA1B, HSPA1L, HSPA2, HSPA4, HSPA5, HSPA8, HSPA9, HSPB1, HSPD1, HSPE1, HSPH1, HTATSF1, HUWE1, HYOU1, IARS1, IARS2, IDH1, IDH3A, IDH3B, IFI16, IFT46, IGF2BP2, IGF2BP3, IGF2R, IGL, IGLL5, IK, IKBIP, IKBKG, IL18, ILF2, ILF3, ILK, ILKAP, IMMT, IMPDH2, INA, INF2, INTS1, INTS13, INTS14, INTS2, INTS3, INTS4, INTS9, IPO4, IPO5, IPO7, IPO8, IPO9, IQGAP1, IQGAP3, IRF2BP1, IRF2BP2, IRF2BPL, ISG15, ISY1, ITGA3, ITGA5, ITGAV, ITGB1, ITGB5, IWS1, JADE1, JAK1, JMJD1C, JMJD6, JUN, JUNB, KANK2, KARS1, KAT5, KAT7, KAT8, KCMF1, KDELR2, KDM1A, KDM3B, KDM5B, KDM5C, KHDRBS1, KHSRP, KIF11, KIF18B, KIF23, KIF2C, KIF4A, KIF4B, KIF5A, KIF5B, KIFC1, KLC1, KLC2, KLF16, KLF5, KLHDC10, KNL1, KPNA1, KPNA2, KPNA3, KPNA4, KPNA5, KPNA6, KPNB1, KTN1, L2HGDH, L3MBTL2, LAMB1, LAMB3, LAMC1, LAMC2, LAMP1, LAMP2, LAP3, LARP1, LARP4, LARS1, LAS1L, LASP1, LBR, LDB1, LDHA, LDHB, LGALS1, LGALS3BP, LIG1, LIG3, LIMA1, LIN9, LMAN1, LMAN2, LMCD1, LMNA, LMNB1, LMNB2, LPP, LPXN, LRCH1, LRPAP1, LRPPRC, LRRC1, LRRC59, LRRFIP1, LRWD1, LTA4H, LTN1, LTV1, LUC7L, LUC7L2, LUC7L3, LYAR, M6PR, MACF1, MACROD1, MACROH2A1, MACROH2A2, MAD1L1, MAGEA1, MAGEA4, MAGEA8, MAGEB16, MAGEB2, MAGEC1, MAGED2, MAGOH, MAGT1, MAP1A, MAP1B, MAP2K3, MAP3K20, MAP4, MAP7D1, MAPK1, MAPK14, MAPRE1, MAPRE2, MARCKSL1, MARK2, MAT2A, MAT2B, MATR3, MBD2, MBD3, MBNL1, MBOAT7, MCAM, MCM2, MCM3, MCM4, MCM5, MCM6, MCM7, MCMBP, MDC1, MDH1, MDH2, MDN1, ME2, MED1, MED12, MED13, MED19, MED20, MEMO1, METAP1, MFAP1, MIA3, MICAL2, MIDEAS, MKI67, MKLN1, MLEC, MLF2, MLH1, MMS19, MMS22L, MNAT1, MOCS3, MOGS, MORF4L1, MPST, MRC2, MRE11, MRPL1, MRPL15, MRPL19, MRPL22, MRPL24, MRPL28, MRPL37, MRPL38, MRPL39, MRPL4, MRPL44, MRPL45, MRPL58, MRPL9, MRPS15, MRPS18B, MRPS22, MRPS23, MRPS26, MRPS27, MRPS30, MRPS31, MRPS34, MRPS35, MRPS5, MRPS9, MRTFA, MRTFB, MSH2, MSH6, MSN, MT-CO2, MTA1, MTA2, MTA3, MTCH2, MTHFD1, MTHFD1L, MTHFD2, MTPAP, MTREX, MVP, MYBBP1A, MYDGF, MYG1, MYH10, MYH9, MYL12A, MYL6, MYO1B, MYO1C, MYO9B, NAA40, NAB1, NAB2, NACA, NACC1, NACC2, NAGK, NALCN, NAMPT, NANS, NAP1L1, NAP1L4, NARS1, NASP, NAT10, NBL1, NCAPD2, NCAPD3, NCAPG, NCAPG2, NCAPH, NCBP1, NCCRP1, NCKAP1, NCOA1, NCOA2, NCOA3, NCOA5, NCOR2, NCSTN, NDC80, NDUFA10, NDUFA9, NDUFS1, NDUFS2, NDUFS7, NELFA, NELFB, NELFCD, NELFE, NES, NFAT5, NFE2L2, NFIC, NFKB1, NFYC, NHERF1, NIFK, NIPBL, NIPSNAP1, NMD3, NME1, NME2, NMT1, NNMT, NOL6, NOL9, NOLC1, NOMO3, NONO, NOP56, NOP58, NOSIP, NOTCH2, NOVA2, NPEPPS, NPM1, NQO1, NR2C2, NR2F2, NR3C1, NRAS, NRBP1, NSF, NSFL1C, NSMCE2, NSUN2, NSUN5, NTPCR, NUCKS1, NUCLEOLIN, NUDC, NUDT21, NUMA1, NUP107, NUP133, NUP153, NUP155, NUP160, NUP188, NUP205, NUP214, NUP37, NUP50, NUP62, NUP85, NUP88, NUP93, NUP98, NXF1, OAT, OCIAD2, OGA, OGDH, OGFR, OGT, OLA1, ORC2, ORC3, ORC4, ORC5, ORC6, OSBPL3, OSBPL8, OTUB1, OTULIN, OXCT1, P3H1, P4HA1, P4HA2, P4HB, PA2G4, PABPC1, PABPN1, PAF1, PAFAH1B1, PAFAH1B2, PAICS, PALD1, PALLD, PALM2AKAP2, PAPOLG, PAPSS2, PARK7, PARP1, PARP14, PARVA, PBDC1, PBRM1, PCBP1, PCBP2, PCGF6, PCIF1, PCK2, PCM1, PCMT1, PCNA, PCNX1, PCYOX1, PDAP1, PDCD2, PDCD2L, PDCD6IP, PDHA1, PDHA2, PDHB, PDHX, PDIA3, PDIA4, PDIA6, PDLIM4, PDLIM5, PDLIM7, PDS5A, PEBP1, PELO, PELP1, PES1, PEX5, PFKFB4, PFKL, PFKP, PFN1, PFN2, PGAM1, PGAM5, PGD, PGK1, PGRMC1, PGRMC2, PHAX, PHB1, PHB2, PHC3, PHF3, PHF6, PHGDH, PHKB, PI4KA, PIAS1, PIAS4, PIGS, PIGT, PIN1, PITPNB, PJA1, PKM, PKMYT1, PLAA, PLCB1, PLEC, PLEK2, PLEKHF1, PLEKHG3, PLIN2, PLIN3, PLK1, PLOD1, PLOD2, PLOD3, PLRG1, PLS3, PLXNB2, PML, PMPCB, PMS2, PNKP, PNN, PNP, PNPT1, PODXL, POGZ, POLA1, POLD1, POLD2, POLD3, POLDIP3, POLE, POLR1A, POLR1B, POLR1C, POLR1G, POLR2A, POLR2B, POLR2C, POLR2E, POLR2H, POLR3A, POLRMT, PON2, POR, PPA1, PPFIBP1, PPFIBP2, PPHLN1, PPIA, PPIAL4G, PPIB, PPIE, PPIF, PPM1G, PPP1CA, PPP1CB, PPP1R10, PPP1R12A, PPP1R13L, PPP1R7, PPP2CA, PPP2R1A, PPP2R1B, PPP2R2A, PPP3CA, PPP3CB, PPP4R1, PPP4R3A, PPP4R3B, PPP6C, PPP6R1, PPP6R3, PQBP1, PRAME, PRDX1, PRDX2, PRDX3, PRDX4, PRDX6, PREB, PRIM1, PRIM2, PRKAG1, PRKAR2A, PRKCA, PRKCI, PRKCSH, PRKDC, PRKRA, PRMT1, PRMT5, PRPF19, PRPF3, PRPF31, PRPF4, PRPF40A, PRPF6, PRPF8, PRPH, PRPS1L1, PRPS2, PRR12, PRRC1, PRRC2A, PRSS2, PRSS3, PSAP, PSIP1, PSMA1, PSMA2, PSMA3, PSMA4, PSMA5, PSMA6, PSMA7, PSMA8, PSMB1, PSMB2, PSMB3, PSMB4, PSMB5, PSMB6, PSMB7, PSMC1, PSMC2, PSMC3, PSMC4, PSMC5, PSMC6, PSMD1, PSMD11, PSMD12, PSMD13, PSMD14, PSMD2, PSMD3, PSMD4, PSMD6, PSMD7, PSMD8, PSMD9, PSME3, PSME3IP1, PSPC1, PTBP1, PTCD3, PTDSS2, PTGES2, PTGES3, PTMA, PTMS, PTPN1, PTPN12, PTPN14, PTPN2, PTPN23, PUF60, PURB, PWP2, PXDN, PXN, PYCR1, PYCR2, PYGB, PYGO2, QRICH1, QSER1, QSOX2, RAB10, RAB11B, RAB13, RAB14, RAB18, RAB1A, RAB1B, RAB2A, RAB2B, RAB34, RAB35, RAB3B, RAB3GAP1, RAB5C, RAB7A, RACGAP1, RACK1, RAD18, RAD21, RAD23B, RAD50, RAD51C, RAE1, RAI14, RALB, RALY, RAN, RANBP1, RANBP10, RANBP2, RANBP6, RANBP9, RANGAP1, RAP1A, RAPGEF6, RARS1, RASAL2, RB1CC1, RBBP4, RBBP5, RBBP7, RBFA, RBFOX1, RBFOX3, RBL1, RBM10, RBM12, RBM12B, RBM14, RBM15, RBM17, RBM19, RBM22, RBM25, RBM27, RBM39, RBM4, RBM45, RBM5, RBM7, RBM8A, RBMS2, RBMX, RBMXL1, RBP1, RCC1, RCN1, RCN2, RCN3, RCOR1, RCOR3, RDH11, RDX, RECQL, RECQL4, RELA, RFC1, RFC2, RFC3, RFC4, RFC5, RHOB, RHOC, RHOG, RIC8A, RIF1, RIN1, RING1, RLF, RNF2, RNF20, RNF213, RNF216, RNF220, RNF40, RNGTT, RNH1, RNMT, RNPS1, ROCK2, RPA1, RPAP1, RPAP3, RPL10, RPL10A, RPL11, RPL12, RPL13, RPL14, RPL15, RPL17, RPL18, RPL18A, RPL19, RPL21, RPL22, RPL22L1, RPL23, RPL23A, RPL24, RPL26L1, RPL27, RPL27A, RPL28, RPL29, RPL3, RPL31, RPL32, RPL34, RPL35, RPL36, RPL37A, RPL4, RPL6, RPL7, RPL7A, RPL8, RPL9, RPLP0, RPN1, RPN2, RPP30, RPP40, RPRD2, RPS10, RPS11, RPS12, RPS13, RPS14, RPS15, RPS15A, RPS16, RPS17, RPS18, RPS19, RPS2, RPS20, RPS23, RPS24, RPS25, RPS26, RPS27, RPS27L, RPS28, RPS3, RPS3A, RPS4X, RPS4Y1, RPS6, RPS7, RPS8, RPS9, RPSA, RRAS, RRAS2, RRBP1, RRM1, RRM2, RRM2B, RRP12, RSF1, RSU1, RTCB, RTF2, RTN4, RUNX1, RUVBL1, RUVBL2, RXRB, S1PR1, SAAL1, SACK1H, SACS, SAE1, SAFB, SAFB2, SAMHD1, SAMM50, SAP130, SAP18, SAP30BP, SAR1A, SARS2, SART1, SART3, SASH1, SAYSD1, SBSN, SCAMP3, SCAP, SCARB2, SCD, SCFD2, SCRIB, SCRN1, SDE2, SDF2L1, SDF4, SDHA, SDHB, SDK2, SEC13, SEC22B, SEC23A, SEC23B, SEC23IP, SEC24A, SEC24C, SEC31A, SEC61A1, SEH1L, SELENOO, SENP3, SERBP1, SERPINE1, SERPINH1, SET, SETD1A, SF1, SF3A1, SF3A3, SF3B1, SF3B2, SF3B3, SF3B4, SFN, SFPQ, SFXN1, SFXN3, SGPL1, SHCBP1, SHKBP1, SHMT1, SHMT2, SIGMAR1, SIN3A, SIN3B, SINHCAF, SIPA1L1, SIRT1, SIX4, SKIC2, SKIC8, SKP1, SLC1A4, SLC1A5, SLC25A1, SLC25A10, SLC25A12, SLC25A13, SLC25A3, SLC25A5, SLC25A6, SLC2A1, SLC39A14, SLC3A2, SLC4A1AP, SLC75A1, SLC7A5, SLFN5, SLU7, SLX9, SMAD2, SMAD3, SMAD9, SMARCA1, SMARCA2, SMARCA4, SMARCA5, SMARCAD1, SMARCB1, SMARCC1, SMARCC2, SMARCD1, SMARCD2, SMARCD3, SMARCE1, SMC1A, SMC2, SMC3, SMC4, SMCHD1, SMG9, SMN1, SMTN, SMU1, SNAPC1, SND1, SNRNP200, SNRNP40, SNRPA1, SNRPB, SNRPB2, SNRPD1, SNRPD2, SNRPD3, SNRPE, SNTB2, SNW1, SNX1, SNX5, SOD1, SON, SORD, SP1, SP3, SPAG5, SPATA20, SPATS2L, SPCS3, SPINDOC, SPNS1, SPTAN1, SPTBN1, SPTBN2, SPTLC1, SQSTM1, SRP54, SRP68, SRP72, SRPK1, SRPK2, SRPRA, SRPRB, SRRM1, SRRM2, SRRT, SRSF1, SRSF10, SRSF12, SRSF5, SRSF6, SRSF7, SRSF8, SRSF9, SSB, SSBP1, SSH3, SSR1, SSR4, SSRP1, ST13, STAG2, STAT1, STAT3, STAU1, STAU2, STIP1, STK11IP, STK24, STMN1, STMN2, STOML2, STRAP, STRIP1, STRN, STT3A, STT3B, STUB1, STX18, SUB1, SUGP2, SUGT1, SUMO3, SUN2, SUPT16H, SUPT5H, SUPT6H, SURF4, SUZ12, SYMPK, SYNCRIP, SYNE1, SYPL1, TACC1, TADA3, TAF15, TAF2, TAF5L, TAF7, TAGLN2, TALDO1, TARDBP, TARS1, TARS2, TARS3, TASOR, TBC1D1, TBCB, TBCD, TBK1, TBL1XR1, TBP, TBPL2, TBR1, TCERG1, TCF12, TCF20, TCP1, TELO2, TENT4B, TERF2, TERF2IP, TEX10, TFAM, TFAP4, TFG, TFIP11, TFRC, TGFB1I1, TGM2, THADA, THAP11, THAP12, THBS1, THOC2, THOC5, THOC6, THRAP3, THUMPD3, TIAL1, TIGAR, TIMM50, TIPRL, TJP2, TKT, TLN1, TLN2, TM9SF3, TMED10, TMED9, TMEM116, TMEM165, TMEM33, TMEM43, TMOD3, TMPO, TMTC3, TMX1, TMX3, TNPO1, TNPO3, TNRC6A, TNS1, TOE1, TOM1, TOMM40, TOMM70, TONSL, TOP1, TOP2A, TOX3, TOX4, TP53BP1, TPI1, TPM1, TPM2, TPM3, TPM4, TPP1, TPP2, TPR, TPT1, TRA2A, TRA2B, TRAP1, TRIM11, TRIM21, TRIM22, TRIM24, TRIM25, TRIM27, TRIM28, TRIM3, TRIM32, TRIM33, TRIM47, TRIM56, TRIO, TRIP12, TRIP13, TRIP6, TRMT10C, TRMT1L, TRMT2A, TRPC4AP, TRRAP, TSEN34, TSFM, TSLIG3A, TSLIG3B, TSPYL1, TSPYL2, TSPYL5, TST, TTI1, TTLL12, TTYH3, TUBA1B, TUBA1C, TUBA3C, TUBA4A, TUBAL3, TUBB, TUBB2A, TUBB2B, TUBB3, TUBB4A, TUBB4B, TUBB6, TUBG1, TUBGCP2, TUBGCP3, TUFM, TUT1, TWF1, TXLNA, TXN, TXNDC5, TXNL1, TXNRD1, TYMS, U2AF2, U2SURP, UAP1, UBA1, UBA2, UBA52, UBAP2L, UBE2E1, UBE2K, UBE2L3, UBE2O, UBE2V1, UBE3A, UBE3B, UBQLN4, UBR2, UBR3, UBR4, UBR5, UBTF, UBXN1, UCHL5, UFD1, UGDH, UGGT1, UGP2, UHRF1, UIMC1, UMPS, UNC45A, UPF1, UQCRC1, UQCRC2, UQCRFS1, UROD, USO1, USP1, USP10, USP11, USP13, USP14, USP16, USP22, USP28, USP3, USP32, USP33, USP34, USP39, USP4, USP48, USP5, USP7, USP9X, UTP3, UTP4, UTRN, VAC14, VAPA, VAPB, VARS1, VASP, VAT1, VCL, VCP, VCPIP1, VDAC1, VDAC2, VDAC3, VEZF1, VGF, VIM, VIRMA, VMP1, VPS16, VPS26A, VPS29, VPS33A, VPS35, VTN, WAPL, WARS1, WASHC2C, WASHC5, WBP11, WDHD1, WDR1, WDR11, WDR12, WDR18, WDR26, WDR33, WDR36, WDR43, WDR5, WDR5B, WDR6, WDR77, WDR81, WDR82, WIPI2, WNK1, WTAP, XAB2, XPNPEP3, XPO1, XPO5, XPO7, XPOT, XRCC1, XRCC5, XRCC6, XRN2, YARS1, YARS2, YBX1, YBX3, YES1, YLPM1, YME1L1, YPEL5, YTHDF1, YTHDF2, YWHAB, YWHAE, YWHAG, YWHAH, YWHAQ, YWHAZ, YY1, YY2, ZBTB1, ZBTB10, ZBTB11, ZBTB20, ZBTB21, ZBTB35, ZC3H11A, ZC3H13, ZC3H14, ZC3H15, ZC3H18, ZC3H4, ZC3H7B, ZC3HAV1, ZC3HAV1L, ZCCHC8, ZEB1, ZFC3H1, ZFP91, ZFR, ZMYM2, ZMYM3, ZMYM4, ZMYND8, ZNF106, ZNF140, ZNF148, ZNF185, ZNF207, ZNF217, ZNF281, ZNF316, ZNF318, ZNF326, ZNF532, ZNF574, ZNF592, ZNF609, ZNF622, ZNF638, ZNFX1, ZNG1A, ZW10, ZYX
Column: pnas.2121406119.sd01.xlsx-Sheet1-Unnamed_1

Paper: PMC9295755
